Gene lists read by software from the paper's tables and supplementary files (Rummagene). Names were converted to human gene symbols, whatever the organism studied; row order is not kept.

Genes (5): IL1B IL6 GAPDH TLR4 TNFSF11
Column: BMRI2020-7149408.nxml--Gene

Paper: PMC7053464
